Source: Rummagene, which extracts columns of genes from supplementary tables. Genes are given as human symbols even where the study used another organism, and not in the table's order.

Genes (8): DCSTAMP, LAMP1, CREB3, PPIB, G6PD, OCSTAMP, OS9, SQSTM1
Column: 12881_2017_Article_495.nxml--Gene_Symbol
Caption: from osteoclast lysates followed by RNA quantification and quality control was performed as described [**2**]  Sequence primers and gene descriptionSQSTM1TM7SF4OS9CREB3LAMP1OC-STAMPNFATc1G6PDPPIB18SADNg

Paper: PMC5693359
